Paper: PMC3638713 (part 16 of 31)
Gene lists read by software from the paper's tables and supplementary files (Rummagene). Names were converted to human gene symbols, whatever the organism studied; row order is not kept.

Column: OTT-6-447-S4.xml.xls-t-test_p-value_threshold_0_01-Unnamed_146
Caption: Health. The fold changes of genes that were upregulated in cancer are also reported (**Supplementary Table 4**)  The fold change of genes that were upregulated in cancer
Genes (2323): BCL2L11, SCN4A, IRF2, RAB2A, H2BC15, FSCN3, SLC38A1, GAREM1, PRKD1, PTPN12, DRD4, CEP152, CDK2AP1, GAGE2E, ATP5F1A, CCDC121, URB1, CD27, NUP210, GNRH2, INCENP, AAK1, GPR39, RFC1, EHMT1, PIEZO2, CYP2B6, PPP2R3A, SBF1, ETV2, CLTA, PLA2G7, RBM19, SLCO1B1, LRFN3, MED20, PODXL2, LAMA4, FNTB, PPP2R5E, HCCS, CFAP74, ZNF492, TGFBRAP1, MYH14, KERA, PPARGC1A, AP1AR, BRMS1, GPX1, CYC1, MMP8, ST3GAL2, GTF2IRD2, P2RX6, USP7, IMPACT, RBM17, ALOXE3, ABHD6, MINDY2, IL13, NPFFR1, SNU13, RABEP2, C1GALT1C1, PTK2B, IL27RA, ATN1, TAB1, DAZL, ANK1, UBE4B, PICK1, HAS2, RNF121, BUB1B, BRCC3, PRMT8, MAEA, EOLA1, ABCA12, GHRHR, SLC15A1, CTNNA1, SYCE1L, COX6B1, PCDHGC3, MBD2, GATA1, KLF1, UQCRFS1, CTPS2, RNF10, DLGAP2, TMEFF1, BRAF, FLOT2, BMP7, HBZ, ASCC2, DOCK5, IL6ST, PFKM, MMUT, UFD1, RAC1, EXOG, YWHAH, TRPM4, NDRG2, PPP4R1, APOBR, MXD3, KRT16, HSPA1L, CNGB1, KIF1A, HIGD1A, PSMD4, WDR1, UCKL1, AURKA, SLC24A1, WFDC8, TRAK2, S1PR4, FLOT1, CYP2A13, MKI67, DDX11, PCMT1, ANP32A, PTGDR, ERGIC2, SDAD1, SAFB, H4C13, TTC9, CRTC1, ALDOB, ICA1, SPTBN1, FSD1, NCR3, SNX19, ST8SIA4, BBLN, OR7A10, TMEM132A, LCAT, PDE4A, LMAN1L, ROCK2, KIF26B, NENF, ATP6V1F, CEP72, NSDHL, RCC1L, POU3F1, FAM234B, DAZ2, GPATCH3, NAA35, SOCS1, MAP4, FTH1, TPI1, BCAT1, OBSL1, KAT6B, PDE6G, RNF24, KLHL7, DSCAM, SCAMP1, NXPH3, DGKG, ADAMTS7, GAGE12G, TXNRD3, CX3CR1, F2RL2, SPTLC2, PRDM11, ATG101, NR6A1, NDUFA3, KCNS1, CYLD, GSTT4, RBMY1A1, GSK3A, CLXN, CCNF, SSBP1, ZZEF1, EZR, DENND5B, ZNF675, SLC16A3, PRSS12, PAK2, ANKRD12, GHSR, NOS1, CUX2, E2F2, GUF1, TAOK2, IKZF5, GPR173, GATAD2A, POU4F1, KIAA0930, SCN9A, RAB26, MRM1, ALPG, BAG5, ATP6V1E1, PCDHA5, EIF1AX, FOXD4L1, NFYC, SPANXC, GATB, MTA1, UQCRC1, HSFX1, SWAP70, ACHE, UNC93A, NDUFV2, MFAP3L, ZNF688, TPP1, TNPO3, WDR55, TSC22D2, SSRP1, SDHB, TLE3, MAD2L1, YWHAB, KLRC3, CD6, CTSD, ZNF696, RHEB, MOSPD1, PRDM16, WHR1, FBXW12, ADCK2, XKR8, COA1, SLC3A2, ATP6V1D, SH3PXD2A, PCDHGA8, STYXL1, MYH6, ZNF85, BICD2, PCDH11X, THTPA, MAPK8IP1, COX7A2L, TCF3, FERMT2, KCNA3, DUX4, PRDM8, CELF1, MBOAT2, TFPT, KRTAP1-3, KCNV2, SEZ6L, PRMT2IP, DCAF10, SH3GLB2, MTNR1A, ABLIM1, IL18BP, TRIM49, APBB1, NADK, CDKN2D, RNLS, STAM2, BTBD7, HEMK1, NOP56, CMTM6, MOSPD3, TLE5, BMP1, ODF2, MS4A3, HSF1, OR3A2, CCNO, LENEP, RHOQ, TNPO2, SRP72, TFF2, EPM2A, PLA2G10, HRH2, CENPA, PTK6, LIPF, HCK, ST8SIA3, HPX, STAB2, RFC4, ATP13A1, EIF2S1, BCO1, PREP, IVD, GOLGA2, CLEC1B, CREB1, SOCS3, DDX3X, PRKAG1, PRPF40A, LRFN4, MYOZ2, HADHA, TXN2, TDRKH, CEP290, NCOA3, MERTK, SP100, NDUFV1, GTF2IRD2B, EPS15L1, SAE1, RBMY1D, MRPS33, MINAR1, EMILIN2, HGF, COX8A, UBE2K, PDLIM3, NPEPPS, DMAC2, NEURL1, ZBTB40, SPC25, NLRP3, OXCT1, MYT1L, COQ3, PDLIM5, TSLIG2, ZBTB33, KARS1, RBCK1, PYY, PLEKHH3, ZNF93, USP2, PHKB, LEPROTL1, ELP6, EIF4E, TBC1D10B, GAGE4, SOS2, NUP62, ADGRV1, OSGIN1, CLDN18, CPT1A, ARHGAP44, CRCT1, ITIH1, DUX3, CTDSPL, ARIH1, VSX1, DNAAF8, E4F1, ASPHD1, MAD1L1, DAPK3, FYB1, BLTP1, KCNH4, HTR1D, RAD54L2, CALM3, ATOSB, OPRPN, DCC, PSMD8, CHST3, AFF3, SULT1C2, ZNF200, LIN7C, ZFPL1, TNFSF11, NGLY1, GNL3L, EVX1, BLTP3B, ZNF235, ARPC1A, C4BPB, ZNF771, NAPA, FCAR, NTAQ1, ZBTB3, TMEM212, PGM5, MMP14, NOP16, KIF25, COLEC12, TGM1, IL5RA, NDST1, ADCY9, MAB21L2, GLRX5, PPIC, FGD1, CIDEC, PDCD6, MAP4K1, ARHGEF11, B3GALT2, ADAM28, RAB5C, TACR3, LSM4, QKI, COL4A3, USP12, VAV2, COL11A2, CTNND2, ELOA, ARG1, SPATA20, AEN, H2AC15, PABPN1, FKBP6, WNT16, PRB4, POLE2, SH2D1A, DLGAP1, IBA57, NFKBIL1, BCAP29, ETV4, SLC26A3, AK2, ARL17B, PHLPP1, AMBRA1, ADGRB1, MYH4, POU2F2, ADRA1A, FGF8, CCHCR1, YARS2, THAP10, CHD4, PEX3, GAGE12J, THAP7, KLHL12, DSTYK, NFATC1, ADGRG3, AIP, DSCC1, NKX2-1, GNAO1, PCSK6, DENND2B, HK3, SERPINB5, CDC42, NR1D1, HTATSF1, DRD3, SMARCC1, CYP2D6, CA6, ZNF407, GUCY2C, PEX16, PNMT, TRAF3IP2, CD160, YIPF4, SLITRK2, KRT36, SART3, GAGE12F, GRIN2D, DNM1L, GYPE, MKKS, TOP3B, WNT7B, FIBP, MRPL16, GPSM3, FADS2, SMAD5, PTPN11, GTF2F1, PLK4, PDLIM4, SNRPD1, SH3BGRL, FABP6, DHX32, GALR3, CDK16, SLC6A2, RPS10, CHERP, KRIT1, SUGP1, SYNM, ZP2, DDX6, OXA1L, MAN1A2, ZCCHC14, RBFA, LGR4, GFPT2, TMEM8B, SHISAL1, WIZ, SSTR5, RAC3, TBX1, MYO7B, OMP, CYP3A4, RBPJL, IRGC, TPX2, EEF1AKMT2, SYNE3, BCL9, TBC1D22A, PAX7, DYRK1A, KIF1C, GAL3ST1, GCOM1, POM121C, ZNF672, GP1BB, GAGE2A, ZNF710, TCF4, SAGE1, EPRS1, AQP5, KATNB1, CALML3, PA2G4, ARHGDIA, FOXN3, F9, GPLD1, TNR, TGFB2, KCNK12, CASKIN2, GRSF1, DUX5, GP6, TIMM17A, COG5, OVOL2, ATP6AP1, TOPORS, ITGB3, BMP15, SNN, ACSBG1, CLEC4M, DRD2, TXLNG, H2BC11, CD7, BAIAP3, LMAN1, NRSN2, KDM4C, HMGB1, ABCC8, BCLAF1, PHF7, SPATA7, HAP1, NEU2, POT1, SYPL1, GFI1B, LYPLA1, ZNF780A, ZNF132, TFCP2, TRIM23, AVPR1A, DOC2A, SERGEF, MPPED1, PAICS, INSL4, ATF7IP, H4C12, RNF6, EFNA2, OPRL1, PIAS4, MAP1A, CPNE7, PLCB2, GPI, SPIN1, KCNJ5, SPOCK3, H2AB1, PPP1R37, VIPR1, LRP8, SLC5A4, FURIN, CACNA1C, EIF3C, IL36RN, MEGF8, CCDC40, ATP2B3, SRSF9, GZMM, SERPINB3, RRM1, GH1, CCDC88A, CNOT7, COX7B, PHC3, POLR2E, GM2A, MPIG6B, SMG9, ZNF629, AGK, CMKLR1, WNT7A, POLH, FRMD1, SFTPB, PPP2R1B, GAD2, GDF11, JAK3, PNMA3, CYTH1, CRYBB3, ABCA1, CACNA1I, ARHGAP35, TBC1D5, STYK1, CALR, EXD2, HNRNPD, C12orf43, TTC3, BMPR1A, PPP1R14B, RNASEH1, RASGRF1, TMEM223, SHOX, PDLIM7, INVS, BAD, RNMT, NPEPL1, WDR25, ASIC3, DYRK1B, DLG3, CNTNAP3B, GAGE12C, SFTPC, SBNO2, ZNF24, ARL4A, OAZ3, CNOT4, EIF4B, EML2, TIGD6, NUDT18, MFAP3, PADI4, AAAS, ANAPC5, ZFAND6, TK2, HSP90AB1, SGCD, SYNJ2BP, OVCA2, COX4I1, ZBTB43, TFE3, ZKSCAN3, TIMM10B, TCOF1, LDAH, CILK1, COL5A3, PTPRN2, CCNI, H4C7, DNAH17, BBX, PTCH2, CLIC3, ANKLE2, TSC2, CRCP, CDC27, TREX1, ADAM20, SYN2, PITX1, MCUB, ITGA2, NR4A3, GIN1, ARMC9, SMARCA4, TNNI2, UBFD1, KRTAP5-9, HMCES, PCDH1, MPZL1, FCER2, PPFIA3, LAGE3, PTPA, HSD17B1, WHRN, H2AB3, MATN4, SPON1, TRIM27, EHBP1L1, PGAP2, MVK, HRH3, RPP38, DUSP10, PTPRJ, ATF6, DCLRE1C, ATP5F1B, PPAN-P2RY11, TMEM209, UNKL, ISCU, PAIP1, USP14, TXNL4A, KRT8, GAGE6, TMPRSS11E, ATP4A, CHRNA3, LIMS1, ESRRA, ME3, CSNK1G2, SENP5, C10orf95, HNRNPU, TMEM33, ENTPD3, FKBP4, SCAF11, PIWIL2, TMEM184C, CRNKL1, ZNF862, ITFG2, MCM3AP, EIF5B, SSPN, MAP2K2, USP4, DEDD, CAVIN1, CEACAM3, PRKCA, KISS1, IGK, WDHD1, BAZ2A, CHST1, ATP9B, CALY, SCGB2A2, PLEKHJ1, HFE, PTPN2, CELSR3, CKB, UPK3A, ADAM2, NRXN1, CEP164, ARL17A, ALDOA, ATP12A, MRPS35, KNOP1, MSLN, TRPC1, PAK5, HAPLN1, CCT6A, VDAC1, KCNK13, MAST2, CACNB1, ZNF219, BRF2, RAB3B, NRDE2, SLC7A11, SLC7A1, PSMA2, HPRT1, ANKRD10, RPL3L, FAM53B, SLC15A3, GAGE12H, RAD54B, MAPK9, TGM2, BORCS6, ERCC6L, GPRC5B, DICER1, RBMY1J, MTSS1, RABGGTA, ARMCX3, ZNF117, ECSIT, GAS2L1, PLA2G5, SHOX2, RREB1, PSMA1, FSTL4, PSKH1, H1-1, DLC1, TP53AIP1, KLHL20, HMGXB3, TEAD1, POLR2J, GAS2, ICOSLG, PRKCH, PPP1R7, RETSAT, PLXNA1, ABCA2, CYP2C19, DIP2A, MPO, DAZ3, EIF5A2, MON1B, ABO, IL6R, NSD2, FAF2, ITPKA, TIMM8A, SEZ6L2, PARD3, TMEM100, TELO2, STEAP4, POLR3D, MKRN3, ARNT, XPO7, ANXA4, FXYD3, MOBP, CRK, RNASE2, PPP3CA, CYSLTR1, DUX1, PPP2R5D, TRPC3, HOXB3, TRAF2, RARB, RGS1, DCTN2, CCNT2, PDIA2, WWP1, GDPD5, RAB27A, ABRAXAS2, VAC14, PDC, CD82, PARP3, EDRF1, ZNF280B, CNPY2, ABCG1, UFL1, ARMC7, NOL6, DAZ1, MGAT5, INPP5B, PPT2, SLC30A5, HP, NDUFA6, ST6GALNAC4, CCZ1, ARHGEF26, KDM5A, DGKE, CYRIB, TSPAN9, ELOVL6, SRI, PDE6H, VPS50, MED16, OGFR, PTPRZ1, TRIM10, LDB3, LSM5, NDUFAB1, OSBPL7, PPIL2, NPAS1, CSF2RB, TNK2, ACAP1, SCD, TBC1D9, ATP11A, NSFL1C, CSF1, PWP1, RPH3A, PTGES3, SLC29A1, KANSL1L, NCAPD2, OS9, NFX1, KCNQ2, MIER2, TNFRSF4, RANBP10, RASGRP2, PIGQ, LRRC40, THRB, EMC1, TMEM231, DGAT1, TLX2, PAQR5, UNC119, LRIT1, TTLL5, ATXN2L, SMAD1, ATG12, PPEF2, DEFA5, APH1B, MAPK8IP3, CTRB1, DLD, ZFR, AGER, PLAAT2, ZBTB7A, MED22, NOS2, SCARB1, POM121L2, TNXB, TSR3, MAGEC2, CCDC22, EIF4H, CNTN6, MAGEA6, AADAC, KCND3, KRR1, ATP6V0C, NUDT11, RBMY1B, KRT31, CRYBG2, PARD6A, MAP1S, ATP2B4, TRIM2, H2AB2, MECR, PDE4DIP, GAGE12E, ST8SIA1, DPYSL4, MBD4, CPSF6, URM1, FASTK, HIRIP3, GLP1R, THOP1, RFPL1, DDX28, MAP1B, MTMR12, GRIN1, BRDT, DNAJC17, SKA1, FIP1L1, MAU2, KYNU, UBE2M, HCRT, SYNCRIP, SHFL, DHRS12, UQCR10, IL1RN, FAM3A, CC2D1A, KLF6, ARHGAP26, COX6C, NEMP1, SLCO1A2, SLC27A5, EMC8, RANGAP1, SUMO3, P2RY11, RFXANK, PNOC, SERPINB10, SLC4A3, FER, GMCL1, KCNA4, BCAP31, ORMDL2, WWTR1, PCSK2, RPL18A, GCFC2, CDC6, RPL10L, LILRB4, FGF18, DST, PHAF1, CD4, ZSCAN31, LILRA4, CS, MCHR1, TAS2R7, UNC45A, RHOF, SCG5, VHL, ZNF257, DDO, TRIM32, SBNO1, LAPTM4B, TRMT61A, BRD7, UBAP2L, DDX49, SRD5A1, SNX16, LDHAL6B, COBLL1, ESR1, LSM14B, CPNE1, EXOC7, MVD, CD3D, PAX3, IFT22, FSCN2, CDK11B, DUS4L, CLEC16A, AP3B2, PKMYT1, ZNF148, DTX3, DEXI, PQBP1, AOAH, GPR37L1, OSBPL1A, REL, TRMT1, GATAD1, TADA2A, NOX1, GLI2, WTAP, IFT27, CD36, MYRF, PPP1CB, CERT1, MPG, ABCC3, PLEKHG6, SNPH, CNOT9, CD86, ASCL1, PAX4, PDGFA, CA12, NT5DC2, CLTC, NF1, B4GALT1, CAPZB, YY1, PSMC2, PRKCSH, PLD3, LARP1, MCC, NPRL3, SMG8, POFUT1, HCN2, EPB41L4A, EPS8L1, LARP4B, GAGE12D, ITGAL, BRAP, PRKAR2A, UBL3, OR10C1, SLC1A7, PAEP, VEZF1, RBM25, SLC18A3, CHRNB2, MYH1, DBN1, MACROH2A2, SMC3, GUCA1B, SKIC8, SERPIND1, RPL7, ELAC1, NFIB, GTF3C5, CCR10, IDUA, AP1B1, ZKSCAN5, DYNC1LI2, RYBP, ACTB, CFB, MRPL57, MEX3D, ZNF506, SLC52A2, EGFL8, ADNP2, STAG2, HCRTR1, PHKA1, COQ2, NRG2, THRA, TRAPPC8, GFER, ENTREP3, SCRN1, SP2, IL17RA, NDUFB11, SCUBE2, HPS1, PTPN21, IHH, ANKFY1, ZNF783, SOX21, OTUB1, PGR, APOA1, IL12RB1, CXCR6, PCBP2, LILRA3, SRRT, LRRTM2, APOBEC3C, ENPP1, GLRA3, PGRMC2, ACTL6B, DUS2, DHX30, AMOT, PPP1R17, GATA4, SIGMAR1, CASP5, BNIP1, GRK6, PTGES2, SIRT5, EIF3CL, MAPK8IP2, AFP, ZFP36L1, CTDP1, PDE4C, EBI3, FOXD4, URI1, ZNF304, PIWIL1, LY6G6D, GOLIM4, CALML5, LRRC8B, APEX1, TRIM3, CHAF1B, TAF6, IDS, LLGL2, POSTN, TOMM40, PPP2R3B, ONECUT2, EFNA4, SEMA4F, EBF2, CAPG, GPR176, LGALS9, CDT1, JMJD6, ASIP, ARFIP1, ABCF3, NDUFS5, STRN4, TMEM161A, TCAF1, ARHGAP1, SPG7, MZF1, NUCB2, SMN1, TCL1B, MBP, GJB4, CHRNA9, IPO7, UQCRC2, CPLX3, CLCN7, MLEC, SMAD2, TBL1X, CYP7B1, DGLUCY, MTAP, MAPK1, ARHGDIG, NRG1, MSH6, RNF185, MOCS1, MOB3B, RABL6, NDFIP1, SRRD, MLANA, GAGE5, MDM2, CSNK2A2, KMT2A, NPM3, SMOX, CDCA8, CYP2A6, PON1, KHDRBS1, CACNG1, EIF3K, ARL4D, PRPF31, BTD, PRKDC, AP2B1, CEP55, ZER1, DYM, NKX2-5, NAA10, MIF, TMLHE, MTUS2, TFAP2A, CAPNS1, STC2, GUK1, APOBEC3G, ISG20L2, ZNF236, SDHAF1, KTN1, EDA, PML, DRG2, MACO1, SIGLEC8, SLC13A4, MUC4, TLK1, ZNF614, SUV39H2, ALOX5, LYSET, NBN, HNRNPA3, CKLF, C8A, CDHR1, HSP90AA1, ZNF350, SUGP2, GRINA, DIO2, FGF12, TGM4, AREG, GNG13, GABRG3, CREB3, GAGE1, GLUD2, FAM20B, EIF2AK1, MOGAT2, NFATC2IP, ANGPTL7, FBP2, CNTNAP2, KRT13, MED27, IL22, NKX2-8, GYPA, PKD1, APBA2, UBR7, KLHL9, AIMP2, MBD1, NRAP, FKRP, PPP5C, EPOR, DNASE1L2, RANBP3, LY6H, SLC38A7, GIP, APCS, NDUFA1, EPN1, OR1A2, EOLA2, TRAF6, ATP5F1D, SCLY, H2AC25, IFNAR2, ZFX, MSC, DNTT, TMEM74B, GALR2, SCAMP2, RBMXL2, POLR2L, BLVRA, RNF141, CEND1, KRT81, ACIN1, NDUFS1, PPIG, MRTFA, NDUFB7, PAPOLA, CHRND, ZBTB14, RHOG, TPPP, RNF34, SNW1, OGFOD1, DDX27, CTCFL, ZNF428, GZMB, SLC66A3, PPIF, BCL7B, EIF3M, ZNF335, ZNF674, MRFAP1L1, E2F1, ARHGAP4, ECE1, RAD23A, CLN5, AKT1, LILRB2, PRDM13, RBM8A, ZSCAN12, PDPK1, G6PD, POM121, NFIC, STK3, SNX6, TAX1BP1, ZNF282, ARFGEF2, RAD51, FICD, CAPZA2, PPP6R1, DSC3, LAMC2, DHX34, ALK, TRAPPC2, PI3, H2BC14, KRT6B, ITGA2B, HAS1, RGS12, FN3K, FRAT2, CELA2A, DAZ4, ALPP, DAXX, SIDT1, GCC1, KCNH2, ZDHHC7, CCL18, RPL10, TRPC6, RPL5, UTS2, RNF41, TRPA1, PRR5, NIPAL2, MARK2, EID1, MTDH, GAGE12I, MSX2, ORM2, ZNF821, PTK7, HUWE1, EPN2, RELA, WDR48, P2RX2, GCLC, MAGED2, KCNAB1, SFN, SLC22A17, CRH, SLC23A2, THOC6, USP34, TFPI, DGKA, PEX5, YIPF6, ACOXL, FAM120C, CD96, YJU2, MFNG, GGA3, LUZP4, SLCO1B3, MMP15, ELOVL4, PLAGL1, POLR2J2, NEBL, AP4E1, RFX7, PPARD, PIGP, DNAJC28, NF2, MED25, TULP1, KIR2DL2, SPN, LIAS, INPP4A, PRIM2, SET, VPS9D1, YKT6, TAOK3, DENND6B, SLCO2B1, H1-4, ZMYND8, GAS7, COX6A1, MIOS, ZBTB7B, PMF1, SP110, MAPKAPK2, GIT2, BACH1, RHBDF2, CAPN1, ABHD8, SLC11A1, PLPPR2, EPB41, SIGLEC1, FKBP2, EDC3, RBM26, RAD17, CCKAR, MRPL17, LTBP4, ARIH2, RIMS2, IFNG, CYP3A43, SLC25A4, CTRC, MPL, GEMIN4, PIGO, OR2F1, CSNK2A1, ISG20, AP3D1, RECQL5, MTRF1L, CCDC81, EIF2AK2, ZNF254, TAPT1, NOL8, ADRB1, METTL2B, IGL, GLRA2, HNRNPL, PSMC6, BFAR, TYW1, LDB1, MTUS1, MAP3K10, GNAS, REX1BD, RASA3, LGALS3, DRG1, HPS4, MAPK3, NDUFA13, NSUN5, STS, CUL1, TSSK2, PIN4, ZNF586, OGFOD2, RWDD1, HR, LY6G6C, MUC3A, DLX2, TSSC4, RBMY1F, ENTPD6, ZCCHC4, KRT84, BRS3, DR1, RAB3GAP2, FGFR1, UCP3, BANF1, PHTF1, SLC6A11, PBX3, WNT3, PPP1R3D, CIB2, SQSTM1, CPAP, DOCK6, SLC25A5, TRPC4AP, NDUFAF4, ATF2, ZHX3, SLC49A3, MASP1, RRAGD, B3GALT4, PATZ1, PARVB, GTPBP1, SIRT3, PSD4, EIF5, H2AX, LMNB2, SMPD3, ASB4, TRIP11, ANTKMT, ABCD1, ALPK3, LRTM1, KAZALD1, PAK4, S100A9, CNR1, TM7SF2, ANKRD7, SREBF2, MYO10, BEST2, ZNF780B, FGF5, AKAP8L, TASL, LZTS1, TNFRSF10C, MAP7D3, UBE2NL, GLG1, GOT2, CLOCK, PPP4R4, BACE2, GDF1, ESF1, PBRM1, BOP1, SCGB2A1, RHBDF1, GART, SNTB1, TNFSF4, STMN3, POLD1, RAB3D, HIPK3, BUB1, TEC, DSC2, DGKQ, CDC14B, DECR1, CTBP2, DND1, DNPEP, MAP1LC3B, SH2B1, GLYR1, PSMC3, MBIP, CLCN3, CHAC1, ANP32D, HYAL3, CDK5, MAPK4, LAT2, MRPS12, C5AR2, MMP3, AQP8, CDKN2A, CTAGE9, SOX2, TNRC6B, PSME2, COPE, HDAC11, ZNF609, PGK1, DUOX1, POFUT2, KRI1, IL4I1, ADAM23, CCAR2, ACACB, TECTA, U2AF2, GIMAP5, NCOA6, TRAK1, CPLX2, B3GAT3, FGFR2, TRD, UBQLN3, TRPC5, CDK13, PKM, SLC2A8, GPR137, DCTD, FDPS, ABCD2, H2AC4, COX7A1, LECT2, OVOL1, POLM, MYH9, MBL2, CD37, CFHR4, GPR143, BGLAP, SARS2, FGA, ABCB11, RTEL1, NDUFB2, NMUR1, RBMY1E, RAB31, MIA, NEUROG3, ZPBP, RSRC2, ACOT8, B3GNT4, IRF5, H2AC17, BAZ1B, GRAMD2B, NAP1L4, GPR85, FZD10, CIZ1, ZNF79, GPR68, FKBP14, ULK4, USP10, SIGLEC11, FARSA, MCM5, BAAT, SSX1, AMDHD2, PTGIS, P2RX7, NOVA1, SSH1, CACNB2, ZNF468, AVPR1B, CHRNA4, ARL1, BCL2L10, ALKBH4, ERG28, DRAP1, CD300A, TRAF3IP3, DLG1, NARF, PTCRA, MLLT10, MNMIP1, IKZF1, CADM4, ADISSP, NEUROD6, CNTNAP1, SLC66A1, SMC4, MYL4, CDC34, KIF3A, ATP6V0A2, BSG, CST7, TRMO, VTI1B, MRPL12, DELE1, MRTO4, ADAM22, CCZ1B, CYP1A2, USF2, PPY, HSPA4L, CFTR, ZMYND10, GAGE7, SPCS2, PCLAF, GOLGA8A, DLAT, STK24, ANKRD34C, DCAF13, KDSR, POU6F1, CLEC4E, PHF3, MRPL20, FBXW10B, RAB40C, GDNF, HUS1, DCAF15, LPAR2, SPDEF, RBM42, TMC5, RAB3GAP1, ORM1, PLEKHB2, GAGE2D, OGDH, STOML1, EDDM3A, ORC6, CASP2, NR2C1, RCE1, VPREB3, RRP1, ZKSCAN1, MCRS1, CHAF1A, SPACA1, HS6ST1, AACS, HOOK1, RC3H2, COL6A1, SCAMP4, HLA-DQB2, FASN, TFPI2, ELN, MILR1, PTPRR, CAMK2B, CCDC59, PTN, TBC1D1, CCL24, ASF1B, DLGAP4, ODF1, MYH7, RUFY3, GAGE2C, GH2, CACNA1G, NRF1, OPLAH, LMF1, SNX15, ALAS2, PCDHA10, GFUS, DMC1, EIF2B1, CATSPER2, TMEM147, GRIN2C, CD22, SIGLEC7, VAPA, HNF1A, MCM4, KCNQ1, ZNF3, MIS18A, CTNNA2, SLC39A9, LNPEP, RRS1, RCC1, ALOX5AP, UCP1, SYNDIG1, KLK2, SLC61A1, FAM50B, PLEKHA2, TRA2A, SMARCA5, CALCR, KIF22, ATP5MC2, METTL2A, DCLK2, MAGT1, SNX13, ZFTRAF1, PTTG2, STXBP6, ACSL1, RNASEH2A, ACRV1, HNMT, ROR2, GAGE8, ACYP2, RNF208, PRIM1, FKBP8, GRAP2, HLCS, TAF13, LRRC3, CBARP, NPY2R, ALOX12B, TKTL1, ZNF394, TAF9B, COQ9, DSC1, GINS3, CYP2E1, PIK3R4, PIAS2, KRT3, NEK1, CADM3, KLF13, PPFIA1, ANKEF1, HSFX2, DNAJB12, MRPL15, LETMD1, RAB7A, CBLC, C11orf24, TBCB, PSME4, MED6, ADAM12, OMG, FZR1, CDK11A, ENOX2, ATP6V0B, NR3C2, RAD50, MKRN2, RGS11, MFN2, PKN1, PIK3R2, IL12A, BFSP2, STAT1, TACC1, PLAAT1, CSGALNACT2, SPAG11B, TGM5, MTMR7, ECE2, RPL13, GUCA1A, TMT1A, MORC1, KCNC4, CCDC85C, KCNE4, OSGIN2, KSR1, UTP14A, CCDC82, ZXDB, NELFA, ABHD11, IFT38, SCGB1D1, DDA1, CDC14A, INTS8, MS4A12, LGALSL, PNPLA2, SERINC3, ASH1L, CCR4, CNNM1, ZIM2, GTF2A1, PSG3, JRK, CSNK1A1, TOX4, MYCBP, CTRB2, DENND4C, FTO, MTHFSD, AGFG2, SIX1, GPR63, NDUFS3, ADAMTS13, GABPA, RUNX1, PALB2, ANKRD49, DPY19L1, NT5M, CAMK2A, CDK5R2, XIAP, RXYLT1, CSH2, RITA1, MFN1, SF3B3, KCNAB3, ZNF813, SLC25A3, SYNJ2, ARPC4, NCR2, H4C11, ACO2, SOX15, BTN2A2, PLAGL2, CNOT3, H6PD, PAFAH1B2, ZBTB35, UBE3B, ABHD2, LTC4S, ZC3H15, SERPINI2, EXOSC4, CORT, NALF2, UBL4A, EVL, CHD5, ADCY10, BTRC, SNRNP200, KCNE1, WNT6, HERPUD1, NOD2, SPRYD7, MMRN1, DNAJB14, TBX6, TBC1D30, CDK3, GPC1, FOXG1, GRM1, DPH1, LYN, VAPB, PITX3, TBKBP1, AGRP, PHEX, ABCB9, LARS2, APMAP, PRDM2, KCNMA1, PPP4R2, ZNF646, AHNAK, MAML3, LTB4R, ALG3, LYPD1, PLCL2, A4GNT, VAMP2, ZC3H13, NDUFC2, TFAM, ZG16, SLC35E1, AHCYL2, ANKRD1, TSR2, BET1L, KIF17, C3orf18, PTGER3, MLXIP, TMEM94, NCOR2, ATP5MG, MOCOS, LYZL6, MKLN1, DTNA, LSAMP, DOP1B, CHST11, S1PR5, ELK1, WRAP53, KIF18A, NPAS2, MEF2D, INTS15, RCAN3, MDH2, NDUFS8, PLIN2, FUT9, FEM1B, AVL9, ATP5MJ, GABRA5, CDKAL1, POLR3K, RASL10A, DHFR, ZNF576, PRAMEF11, TAF4B, NAA40, OR1E1, MBTPS1, OLAH, CDC42EP2, NAA15, PPDPF, LIG3, COQ6, STIL, PLCG1, PTP4A2, FXR1, PRKACA, TCF20, NOL12, PFDN4, MYB, MEPCE, CYCS, MIEF1, SDS, HYAL4, KIDINS220, TAS2R4, ODAD2, NUBP2, MARCKSL1, POMT2, NAV3, KPNA1, PTPN22, STX16, PSG11, TBX19, ICAM1, ZNF671, HBS1L, ZNF507, RNGTT, LPIN1, HEYL, TNFRSF25, WASHC4, ITPK1, MAPKAPK3, NAGLU, METTL13, APLP2, METTL22, PRKD2, OCRL, VEGFB, THOC5, H2AC18, SLC25A14, PYGO1, TRPV2, MUC5AC, DOCK9, HAL, RWDD2A, OR2F2, PRRC1, WDR46, WNK1, CRYBA1, ABCF2, OTC, HTR1E, GTSE1, CKMT2, FNDC8, SRPK2, PPP1R12A, TSFM, CEP250, MATN1, CYLC1, ZMIZ2

Column: OTT-6-447-S4.xml.xls-t-test_p-value_threshold_0_01-Unnamed_148
Caption: Health. The fold changes of genes that were upregulated in cancer are also reported (**Supplementary Table 4**)  The fold change of genes that were upregulated in cancer
Genes (19): PXDC1, HAPLN4, CARD16, CDKN2A, RPL28, BID, CCDC146, ENC1, C20orf204, CDCA2, DDB2, LST1, VIM, SOFU1, EEF1B2, GAS2L3, CDCA5, FNDC1, SEC24A
